Paper: PMC4272565
Source: Rummagene, which extracts columns of genes from supplementary tables. Genes are given as human symbols even where the study used another organism, and not in the table's order.

Column: 12859_2014_383_MOESM3_ESM.pdf-0-Unnamed_0
Genes (48): ABCE1, AAMDC, APPL1, AARD, AIP, ALDH7A1, ARMC6, ACTL6A, AKR1B1, ARHGAP27, ARF4, ATP6V1H, ADRM1, ATXN10, AAGAB, ACTG1, AMOTL1, AMOT, ARF5, APEX1, ARF6, ARF1, APRT, ARHGAP1, ACOT7, API5, ATIC, BAG6, ACTR1B, ADSL, ARHGAP9, GET3, ATF7IP2, ACTR1A, ARHGEF2, AKR1A1, AAMP, ANP32A, ALB, ARHGAP44, ARFGAP1, ASNS, ARHGAP17, ATG3, ACLY, ARPC4, ANKFY1, ARFGAP3

Column: 12859_2014_383_MOESM3_ESM.pdf-1-BAX
Genes (51): CBX8, CHD1L, CDV3, CDK3, BYSL, CDC42, BCOR, CDK12, CDC37, CALML5, BSDC1, CALM3, CLASP1, CDC5L, CAP2, CCT6B, CBS, BCCIP, BZW2, CDK9, CDK2, CARM1, BID, CCNB1, CBX3, CAPNS1, CDK2AP1, CCDC22, CBX5, CACYBP, BLK, CBX4, BLOC1S5, CAPN2, CCNT1, CAP1, SGF29, BMI1, CAND1, CD2BP2, CHD3, CBR1, BOLA2B, CAD, CHD4, BLOC1S2, CETN2, CCAR1, CA2, BUB3, BRAT1

Column: 12859_2014_383_MOESM3_ESM.pdf-2-CLASP2
Genes (51): COX17, CNOT1, DIS3, COG2, CPNE1, CUL3, CSNK2B, CSTA, COPE, CTBP1, COPS6, CRKL, DDB1, CNOT10, DNM2, DDX1, COPZ1, DNAJB1, CPSF4, CSTF1, CTPS1, NELFB, DCTN5, DBI, COPG1, DCAF7, CUL1, DCTN2, CLTA, CUL4A, DDX42, CPSF3, DNM1, DNM1L, DCXR, COPG2, CUL4B, CSNK2A2, DCTN1, DIAPH1, CTNNBL1, DIAPH3, DCP2, COPS3, DDX19B, COMMD9, CYCS, DDX19A, DDX3Y, COPA, CSNK2A1

Column: 12859_2014_383_MOESM3_ESM.pdf-3-DNM3
Genes (51): ECHDC1, DRG1, EIF3A, EIF5B, EXOC7, ETF1, EXOC4, EZR, EIF3K, DUT, EHD1, FAM50B, EIF2AK2, EIF5, FEN1, ERP29, EMSY, DYNLRB1, FERMT2, EIF3E, DYNC1I2, FAM114A2, EIF4H, ECPAS, FARSB, EIF3F, EXOC6, FERMT1, EDF1, EEF1E1, EIF4G2, EIF4E1B, EXOC2, EIF4A2, FANCD2, EIF3CL, DYNC1LI1, DTNBP1, DRG2, EXOSC4, EIF3D, FAM50A, EIF3B, EXOC1, FANCI, EIF3L, TSLIG3A, DSC1, FAF1, EIF3M, EIF2B1

Column: 12859_2014_383_MOESM3_ESM.pdf-4-FHL1
Genes (50): HELLS, GAPDHS, GPS1, HDAC2, GAPVD1, HAUS5, GATAD2B, H2AC1, GDI1, FUBP1, GEMIN8, GLOD4, GART, GET4, H1-2, FKBP3, FSCN1, GTPBP1, HEATR3, GEMIN2, H1-1, GEMIN4, FKBP1A, GLUL, HCFC1, GADD45GIP1, GEMIN7, HEATR1, DNAAF5, GMPS, HDAC6, GLMN, HEATR6, FN3KRP, FKBP15, GEMIN5, GTF2I, GLRX3, H1-4, GTF2E2, HDGF, GBF1, HAGH, GEMIN6, HDAC1, HAUS3, GGCT, HIP1R, GDI2, H2AC7

Column: 12859_2014_383_MOESM3_ESM.pdf-5-HIST1H2AE
Genes (48): KARS1, HSBP1, IRAK1, WASHC4, LANCL1, HSPH1, LRRC40, HUWE1, H2BC1, HSPB1, H2BC3, LIN7A, KIF11, HTT, KIFBP, CIP2A, LTA4H, WASHC5, IST1, KPRP, KPNA1, IPO7, IRS4, KDM2B, LIG1, H4C16, JPT1, KPNA7, KCTD12, HSPE1, IPO5, IPO11, IVNS1ABP, IPO8, H3-4, IPO4, IGF2BP3, IK, ILK, KPNA3, HSPA4, IPO9, LRBA, RELCH, KPNA6, ELP1, KATNAL2, CCAR2

Column: 12859_2014_383_MOESM3_ESM.pdf-6-LYPLA2
Genes (50): MTAP, MON2, NCAPH, MAP2K1, MSH6, MKI67, NSRP1, MEF2C, MTPN, MMS19, NUP107, METTL16, NTPCR, NPM3, NDRG3, MBD3, MAD2L1, MAP2K4, STK26, MMS22L, MOB1B, MYCBP, MDN1, NAMPT, NCAPD3, NAP1L4, NOC4L, MAGED2, NCBP1, MSH2, NUP133, MAP4, MTA2, NUBP2, NEK9, NCAPG2, MAPRE1, MAP2K2, NUDC, NDRG1, MED1, NCAPD2, NUP160, MITD1, NACA, MTA1, NCAPG, NEK7, MOB1A, MTOR

Column: 12859_2014_383_MOESM3_ESM.pdf-7-NUP205
Genes (51): ORC3, PFKP, PCGF3, PLS1, PFDN2, PIGB, PMVK, PICALM, OSBP2, PDCD10, OTOF, PDCD2, PDS5A, PPP1CA, PPP1CC, POLR3C, PDCD6IP, PPP1CB, POLR2E, NUP58, PNO1, PFKM, PCBD1, PDAP1, PPM1G, ORC4, PDCD5, PCNP, PHC2, PITHD1, PPIL4, PGM1, POLR1C, OXSR1, PAICS, PCGF1, PGD, NUSAP1, POLD1, PCGF6, OGT, PDS5B, PLIN3, PLK4, ORC5, PCGF5, PAK4, OTUB1, OSBP, PFKL, PDIA4

Column: 12859_2014_383_MOESM3_ESM.pdf-8-PPP1R10
Genes (50): PRKAR2A, PSME2, PSMD1, PRKAG1, PSMD3, PSMA4, PSMA1, PSMA8, PSMG1, PSMD4, PSMB7, PSMB2, PSMD13, PYGM, PSMA7, PPP2R1B, PSMB4, PSMD7, PPP2R5C, PSMC5, PRPSAP1, PSMF1, PSME3, PRUNE1, PRPS2, PSAT1, PSME1, PPP2CA, PTMS, PSMD14, PSMC4, RAB12, PTMA, PRRC2A, PSMB3, PSMD11, PSMA5, PSMB1, PRRC1, PYGB, PPP2R5D, PSMD6, PSMD10, PRPSAP2, PRPS1, PSMB5, PSMD12, PRKAA1, PSMA3, PRPF40A

Column: 12859_2014_383_MOESM3_ESM.pdf-9-RAB15
Genes (50): SEC23IP, RBBP7, RNGTT, SEC31A, RASSF6, ROCK1, RING1, RPL12, SEC24C, CNOT9, RBM33, S100A11, RMND5A, OBI1, S100A8, RAD50, SAR1B, RANBP9, SCYL1, SH3BGRL, RAB6A, RANBP2, SCAF8, RIF1, SAAL1, RPSA, RAB1A, RAB3GAP2, RAB3GAP1, RBBP4, SERPINB12, RANBP6, RIC8A, SAR1A, RANGAP1, RNF2, RYBP, RAB39A, RPS6KA1, SEC13, RHOA, RAD51C, SEPTIN11, RFC1, RBM4B, RBX1, RSU1, RAD23B, SAMHD1, RABGAP1

Column: 12859_2014_383_MOESM3_ESM.pdf-10-SH3GL1
Genes (51): SMC3, TBC1D4, THOC2, STIP1, STMN2, SKA1, TBC1D15, SMARCA4, SMC2, SULT1A1, STAT1, SKP1, SUGT1, TIMM13, SNX4, SPART, STRAP, TARS1, STRN3, SRR, SMC1A, SNX3, SNX2, SYAP1, TALDO1, STAG2, SNX1, SH3GLB1, TBCB, NELFCD, SMN2, SNX5, TFIP11, SMARCA5, ST13, TAF4, STAT3, SMARCAD1, TELO2, SPTB, MTREX, SMCHD1, SNX6, SRM, SMARCA2, TAB1, SYMPK, SPR, TAGLN3, SNX12, SPC25

Column: 12859_2014_383_MOESM3_ESM.pdf-11-TIMM8B
Genes (51): TPP1, TYMS, TLE2, TIMM9, UBE2M, TRIM25, UBE2E1, TRIM33, USO1, UBE2Z, UBA5, TRIM28, TPT1, USP48, TNPO3, USP10, TUBB3, UBR4, UMPS, TUBG1, TLE1, TSNAX, UNC45A, USP7, TIPRL, TXNDC17, UBE2D2, USP11, TNPO1, TUBAL3, TRIP13, UBL4A, TMSB10, USP22, UCHL5, UBE2V1, UNC5D, UBE2N, USP24, UBE2S, TTC4, TMSB15A, TPD52L2, USP15, UBE2K, USP9X, UBE2O, TSN, TUBGCP2, TPR, TXNDC5

Column: 12859_2014_383_MOESM3_ESM.pdf-12-VAT1
Genes (20): YWHAG, XPNPEP1, WDR44, ZNF24, VTA1, XPO5, ZC3HC1, YWHAH, ZW10, YAF2, ZNF570, YKT6, WRNIP1, VPS35, ZRANB2, WDR26, WDR5, XRCC6, DCAF1, VCL
